Source: Rummagene, which extracts columns of genes from supplementary tables. Genes are given as human symbols even where the study used another organism, and not in the table's order.

Genes (9): CARM1, PRMT1, PRMT2, PRMT3, PRMT5, PRMT6, PRMT7, PRMT8, PRMT9
Column: 40364_2025_Article_860.nxml-Table_1-PRMTs

Paper: PMC12595767
